Paper: PMC9407039
Source: Rummagene, which extracts columns of genes from supplementary tables. Genes are given as human symbols even where the study used another organism, and not in the table's order.

Column: fnagi-14-960246.nxml--Unnamed_0
Caption: of formulations were made that were suggested by Design Expert® software as demonstrated in **Table 1**  Experimental runs designed by CCD and the obtained responsesF1F2F3F4F5F6F7F8F9F10F11F12F13
Genes (10): ATP5PF, F10, F11, F12, F2, F3, F5, F7, F8, F9
